Paper: PMC6356744
Gene lists read by software from the paper's tables and supplementary files (Rummagene). Names were converted to human gene symbols, whatever the organism studied; row order is not kept.

Column: cells-08-00015.nxml--Gene_Symbol
Caption: upregulated and four circRNAs were significantly downregulated in male patients compared to female counterparts (**Table 3**)  Circular RNA expression profile in parathyroid adenomas from male vs. female patientsNEDD4LDDX17DCAF17AAGABMBNL1PCBP2MIR5695INCENPJA760602YPEL2RTEL1MAML3RPPH1BAXTBCELPRR5LJA760600MALAT1PIP5K1ACRLF3RALGAPA2SBNO1
Genes (17): AAGAB, BAX, CRLF3, DCAF17, DDX17, INCENP, MAML3, MBNL1, NEDD4L, PCBP2, PIP5K1A, PRR5L, RALGAPA2, RTEL1, SBNO1, TBCEL, YPEL2
